Source: Rummagene, which extracts columns of genes from supplementary tables. Genes are given as human symbols even where the study used another organism, and not in the table's order.

Genes (21): ADCY2, ADCY8, ANXA1, BIRC5, CCNB1, CDC20, CDK2, CENPA, CLASP2, COL18A1, COL1A1, COL1A2, COL4A1, COL9A3, CXCL8, GPR17, ITGA1, MAD2L1, MMP9, VEGFA, ZWINT
Column: mmr-16-05-6580.nxml--Node
Caption: factor A (VEGFA) and annexin A1 (ANXA1), in the two networks are listed in **Table IV**  Top 15 nodes with highest degrees in the grade IV, vs. grade II protein-protein interaction networksADCY2ADCY8BIRC5CDC20CENPACDK2GPR17ANXA1ZWINTIL8MMP9VEGFACLASP2CCNB1MAD2L1COL18A1COL4A1COL1A1ITGA1COL1A2COL9A3

Paper: PMC5865802
